Source: Rummagene, which extracts columns of genes from supplementary tables. Genes are given as human symbols even where the study used another organism, and not in the table's order.

Genes (19): PRL, MCU, PISD, CPT1C, GLUD1, UQCRC1, COX11, IGFBP1, MCUB, OGDH, MICU3, GAPDH, ACSS1, MICU2, CS, SDHD, MICU1, NDUFA1, CPT1A
Column: LSA-2024-02627.nxml--Target_gene

Paper: PMC11452479
